Gene lists read by software from the paper's tables and supplementary files (Rummagene). Names were converted to human gene symbols, whatever the organism studied; row order is not kept.

Genes (13): CRP, CXCL8, GSTP1, IL10, IL1B, IL6, MPO, NOS3, SOD1, SOD2, SOD3, TLR4, TNF
Column: v1.xml-Table_2-Unnamed_0

Genes (7): CRP, GSR, IL10, IL1RN, IL6, NOS2, NOS3
Column: v1.xml-Table_3-Gene

Paper: PMC3467312
